Paper: PMC12105019
Gene lists read by software from the paper's tables and supplementary files (Rummagene). Names were converted to human gene symbols, whatever the organism studied; row order is not kept.

Column: jp5c01107_si_001.pdf-29-Atom_with_Co
Genes (6): C2, C7, C6, C3, C5, C4A
